Source: Rummagene, which extracts columns of genes from supplementary tables. Genes are given as human symbols even where the study used another organism, and not in the table's order.

Genes (5): CFTR, CTLA4, FCRL3, HLA-DRB1, KCNA3
Column: GRP2017-3246459.nxml--Gene_related
Caption: that clear, CFTR variants may play roles as disease modifiers in AIP (seen in **Table 2**)  Genetic factors in the pathogenesis of AIPHLA-DRB1∗0405-DQB1∗0401FCRL3CTLA4KCNA3CFTR

Paper: PMC5288542
